Paper: PMC5471059
Source: Rummagene, which extracts columns of genes from supplementary tables. Genes are given as human symbols even where the study used another organism, and not in the table's order.

Column: oncotarget-08-35339.nxml--Tumor
Caption: After filtering, **3**  Frequency of variants in TSCC/BOTSCC and HNCUPGeneABL1AKT1ALKAPCATMBRAFCDH1CDKN2ACSF1RCTNNB1EGFRERBB2ERBB4EZH2FBXW7FGFR1FGFR2FGFR3FLT3GNA11GNAQGNASHNF1AHRASIDH1IDH2JAK2JAK3KDRKITKRASMETMLH1MPLNOTCH1NPM1NRASPDGFRAPIK3CAPTENPTPN11RB1RETSMAD4SMARCB1SMOSRCSTK11TP53VHLAll genes
Genes (50): APC, JAK2, SRC, FGFR1, IDH2, ALK, EGFR, GNAS, KIT, TP53, STK11, ATM, KDR, PTPN11, IDH1, MLH1, VHL, RB1, NRAS, ABL1, SMARCB1, GNA11, FGFR3, EZH2, CSF1R, PIK3CA, CDH1, HRAS, CDKN2A, FLT3, GNAQ, JAK3, FBXW7, NPM1, KRAS, MPL, MET, PDGFRA, SMAD4, PTEN, RET, ERBB4, NOTCH1, CTNNB1, ERBB2, FGFR2, BRAF, HNF1A, AKT1, SMO
